Paper: PMC9908943
Source: Rummagene, which extracts columns of genes from supplementary tables. Genes are given as human symbols even where the study used another organism, and not in the table's order.

Column: 41467_2023_36257_MOESM4_ESM.xlsx-Fig_6D-E-Unnamed_1
Genes (113): HSP90AB1 APOM C4A A2M JCHAIN C1QB SAA4 C4BPA HSPE1 ITIH2 AGT PKM ITIH4 APOE CFB SERPINA3 HINT1 PGK1 SERPINC1 BPI C1R PROS1 PPIA MPO CFH APOH VCP APOD GAPDH H4C1 MIF CD14 CRP C1S LPA ENO1 APOL1 AZU1 GPLD1 S100A9 GSN KNG1 C1QA A1BG LTF FGA RNASE3 GC C1QC UBA1 PZP HABP2 CLU HPX CTSG ANG ORM2 FN1 RPL12 FLNA APOC1 MYH9 APOA2 F2 DCD CORO1A KRT2 SERPING1 PRG4 FGG PFN1 SERPINA5 FCN2 FCGBP PON1 VTN HP VIM ACTB PLA2G2A APOC3 CAMP CD5L S100A8 YBX1 MNDA ITIH1 HPR AHSG SERPINA1 S100A12 APOC2 C5 FGB RNASE1 SERPINF2 C9 APOB ALDOA LGALS3BP C3 CP LBP APOA1 PLTP HSPA5 RAC2 TF TTR PLG APOA4 ABI3BP CRTAC1

Column: 41467_2023_36257_MOESM4_ESM.xlsx-Fig_6D-E-Fig_6E
Genes (5): ENO1 ITIH1 SERPINA1 GPLD1 YBX1
